Source: Rummagene, which extracts columns of genes from supplementary tables. Genes are given as human symbols even where the study used another organism, and not in the table's order.

Genes (7): EXOSC6 EXOSC2 EXOSC9 EXOSC10 MRPL28 EXOSC1 EXOSC8
Column: 10142_2013_342_MOESM2_ESM.xlsx-Table_S1-Unnamed_4
Caption: on-column DNAse I digestion. The quality of RNA samples was determined using an Agilent 2**1**  (XLSX 493 kb)

Paper: PMC3968515
